Gene lists read by software from the paper's tables and supplementary files (Rummagene). Names were converted to human gene symbols, whatever the organism studied; row order is not kept.

Genes (369): ACTB, AGGF1, AIDA, AKAP12, ALKBH7, ANKRD11, ANP32E, APLP2, ARF1, ARGLU1, ARL4C, ARRDC3, ATF5, ATN1, ATOX1, ATP5F1D, ATP5F1E, ATP5IF1, ATP5MC1, ATP5ME, ATP5MF, ATP5MG, ATP5MJ, ATP5MK, AURKAIP1, BLOC1S1, BNIP3L, BRK1, BTF3, BUB3, C1orf56, CACYBP, CALCOCO2, CALD1, CALM2, CALU, CAMLG, CCNB1IP1, CCND1, CCNI, CCT4, CCT6A, CD320, CDH2, CDO1, CFAP68, CHEK1, CIB1, CLNS1A, CLU, CNBP, CNIH4, COPE, COPS9, COPZ1, COX17, COX20, COX4I1, COX5A, COX6A1, COX6B1, COX6C, COX7A2, COX7B, COX7C, CPNE3, CRABP1, CRYAB, CSAG1, CTNNB1, CUTA, DAZAP2, DDIT4, DDX18, DDX42, DLK1, DMRTA2, DNAJC1, DNAJC15, DNAJC8, DPM3, DRD4, DYNC1H1, DYNLL1, EDF1, EEF1A1, EEF1B2, EEF1D, EEF1E1, EEF2, EFNA5, EIF1AX, EIF1B, EIF2AK1, EIF3D, EIF3E, EIF3F, EIF3H, EIF3K, EIF3M, EIF4A2, ELOB, EMD, EMP3, ENO1, ENSA, EPRS1, ETNK1, FAM133B, FBLN1, FDPS, FEZF1, FEZF2, FILIP1, FTH1, FTL, GALNT2, GCSH, GDF10, GINS2, GLRX5, GLUL, GNAI2, GOPC, GPC3, GPI, GPM6A, GPM6B, GPRC5B, GPX4, GSTP1, H1-1, H1-10, H3-3A, H3-3B, HACD3, HBE1, HDGF, HLTF, HM13, HMGCS1, HNRNPA2B1, HNRNPH1, HNRNPR, HNRNPU, HSD17B7, HSP90AB1, HSPA1B, HSPB1, HSPD1, HTATSF1, HTRA1, IAH1, ID3, IER5L, IFI27L2, IFI6, IFT20, ILF2, IMMP1L, IMPDH2, INPP5F, INSIG1, JPT1, KDELR2, KDM1A, KIF2A, KIF5B, KPNB1, KRT18, KRT8, KRTCAP2, LAMTOR2, LARS1, LCMT1, LHX2, LMAN1, LRRC75A, LRRN1, LSM7, MAD2L1, MAGEA12, MAP1B, MAP9, MDH1, MDH2, MDK, MDM4, MEST, METAP2, MGST3, MICOS10, MIS18A, MPC1, MSI1, MSMO1, MTDH, MYL6, NAA38, NAP1L1, NBDY, NDUFA1, NDUFA12, NDUFA13, NDUFA3, NDUFA7, NDUFB1, NDUFB2, NDUFB4, NDUFC1, NDUFC2, NDUFS2, NDUFS7, NDUFS8, NICOL1, NIFK, NME7, NNAT, NOVA1, NPM1, NSMCE1, NTRK2, NUCKS1, NUCLEOLIN, OCIAD1, OCIAD2, ODC1, ORC6, OST4, PABPC1, PAX6, PAXX, PCBP2, PDCD7, PDHA1, PEA15, PET100, PFDN1, PFDN2, PGK1, PHPT1, PIN4, PIP5K1A, PKIB, PLCG2, PLIN2, PMEL, POLR2L, POMC, PPA1, PPFIA1, PPIB, PPIG, PPIL3, PPIL4, PRAF2, PRDX3, PRDX4, PRKAR2A, PSMA2, PSMA7, PSMD4, PTMS, PTN, PTX3, RAB2A, RAC1, RACK1, RAD50, RALA, RANBP1, RBIS, RBM39, RBM8A, RBP1, RCN2, RIT1, RND3, ROMO1, RPL13, RPL18, RPSA, RRP15, RTRAF, S100A13, SCG5, SDCBP, SEC11A, SEC61G, SERF2, SFPQ, SFRP1, SH3BGRL, SLC39A1, SLIRP, SMARCC1, SMC1A, SMC3, SMS, SND1, SNRPE, SNRPF, SNRPG, SON, SOX2, SOX3, SPARC, SPATC1L, SPINT2, SRM, SRPK1, SRPK2, SRRM2, SRSF6, SSR4, SYNE2, TCEAL4, TCEAL9, TIMM17B, TIMP1, TIMP3, TLE4, TMA7, TMCO1, TMED3, TMEM14C, TMEM183A, TMEM205, TMEM256, TMEM258, TMF1, TOMM20, TOMM40, TOMM5, TOMM7, TPT1, TPX2, TRA2B, TRH, TSEN15, TSPAN13, TTC3, TUBB, UBA2, UBC, UBE2A, UBE2T, UBL5, UBXN4, UPF2, UQCR10, UQCR11, UQCRQ, URI1, VDAC2, VEPH1, WDR13, WDR83OS, WSB1, XRCC5, XRN2, YBX1, YIPF6, YWHAE, ZCCHC17, ZCCHC7, ZIC1, ZNF43, ZNF677
Column: 41592_2021_1344_MOESM13_ESM.xlsx-DE_RFP_vs_BFP-Gene
Caption: Supplementary Table 8

Genes (1939): A2M, ABCA1, ABCA8, ABCC2, ABCG2, ABHD2, ABHD6, ABI3, ACAP1, ACP3, ACP5, ACTA1, ACTA2, ACTC1, ACTL6B, ADA, ADAM12, ADAM15, ADAM28, ADAMDEC1, ADAMTS1, ADAMTS19, ADAMTS4, ADAMTS6, ADAMTS9, ADAP2, ADCY2, ADGRA2, ADGRG1, ADGRG6, ADGRL3, ADGRV1, ADM, ADORA3, ADRA2C, ADRB2, AEBP1, AEN, AFAP1L2, AFF1, AFF2, AFP, AGR2, AGR3, AGTRAP, AHNAK, AHR, AIF1, AIF1L, AK4, AKAP6, AKR1C1, AKR1C2, ALB, ALCAM, ALDH1A1, ALDH1A2, ALDH1A3, ALDOC, ALOX5AP, ALX1, AMBN, AMER2, AMN, AMPH, ANGPTL2, ANK2, ANKRD29, ANKS1B, ANTXR1, ANXA1, ANXA11, ANXA3, ANXA4, AOPEP, AP1M2, AP4M1, APBB1IP, APC2, APCDD1, APLP1, APOA1, APOA2, APOBEC3C, APOC1, APOC3, APOD, AQP1, AQP3, ARC, AREG, ARFGEF3, ARG2, ARHGAP15, ARHGAP18, ARHGAP20, ARHGAP24, ARHGAP28, ARHGAP29, ARHGAP30, ARHGAP4, ARHGAP6, ARHGDIB, ARHGDIG, ARK2C, ARL4D, ARPC1B, ARPP21, ARSI, ART3, ARX, ASCL1, ASF1B, ASIC1, ASIC4, ASPA, ASPHD1, ASPN, ASS1, ASXL3, ATAD5, ATCAY, ATF5, ATP1A2, ATP1A3, ATP2B2, ATP6V1B1, ATP6V1G2, AXL, AZGP1, B3GALT2, B3GAT1, B3GAT2, B3GLCT, B4GALT1, BAALC, BACE2, BAG2, BAMBI, BARX2, BATF, BCAM, BCAN, BCHE, BCL11B, BCL2, BCL2L12, BCO2, BDKRB1, BEX5, BGN, BHLHE22, BHLHE40, BHLHE41, BICC1, BIK, BIN2, BIRC7, BMP2, BMP4, BMP5, BMP7, BNC2, BOC, BRCA1, BRCA2, BRINP3, BST2, BTBD17, BTBD8, BTK, C11orf96, C14orf132, C19orf33, C1QA, C1QB, C1QC, C1QTNF4, C1QTNF7, C1R, C1S, C2, C21orf58, C3AR1, CA12, CA14, CA8, CACHD1, CACNA1A, CACNA2D1, CACNA2D3, CADM2, CADM3, CADPS, CALY, CAMK1D, CAMK2B, CAMK2N2, CAMK4, CAMKV, CAP2, CAPG, CAPN3, CAPN6, CARD16, CASP1, CASP4, CAV1, CAV2, CAVIN1, CAVIN3, CBLC, CBLN1, CCBE1, CCDC152, CCDC160, CCDC181, CCDC184, CCDC3, CCDC80, CCER2, CCL2, CCL3, CCL3L3, CCL4, CCL4L2, CCN1, CCN2, CCNA1, CCND1, CCR1, CCSAP, CD163, CD163L1, CD180, CD1D, CD200R1, CD248, CD28, CD300A, CD300LF, CD302, CD33, CD36, CD4, CD40, CD48, CD53, CD68, CD74, CD83, CD84, CD86, CD93, CDC42EP1, CDC42EP5, CDCA5, CDCA7L, CDH1, CDH11, CDH15, CDH19, CDH3, CDH4, CDH6, CDH7, CDH8, CDK14, CDK2, CDK5R1, CDKN2C, CDON, CDX1, CDX2, CEBPA, CEBPD, CELF3, CELF4, CELF5, CENPL, CENPM, CENPU, CEP126, CEP152, CEP70, CERCAM, CFAP210, CFD, CFI, CHAF1A, CHEK1, CHEK2, CHGA, CHGB, CHN1, CHN2, CHRDL1, CHRNA1, CHRNA3, CHST1, CHST2, CHST7, CHST8, CIMAP1B, CIMAP3, CIP2A, CITED1, CITED4, CLDN10, CLDN11, CLDN15, CLDN23, CLDN3, CLDN4, CLDN5, CLDN6, CLDN7, CLDN9, CLEC11A, CLEC7A, CLGN, CLMB, CLMN, CLMP, CLRN1, CLU, CMBL, CMKLR1, CMTM5, CNFN, CNIH2, CNMD, CNN1, CNR1, CNST, CNTN1, CNTN2, CNTNAP2, CNTNAP3B, COBL, COBLL1, COL11A1, COL13A1, COL14A1, COL15A1, COL16A1, COL1A1, COL1A2, COL20A1, COL21A1, COL23A1, COL25A1, COL26A1, COL2A1, COL3A1, COL4A1, COL4A2, COL4A5, COL4A6, COL5A1, COL5A2, COL5A3, COL6A3, COL9A1, COL9A2, COL9A3, COLEC12, COLGALT2, COMT, COPZ2, CORO1A, CORO2B, COXFA4L3, CPAP, CPEB2, CPED1, CPNE8, CPQ, CPVL, CPXM1, CPXM2, CRABP1, CRABP2, CRB2, CREB3L1, CREB3L2, CRISPLD1, CRISPLD2, CROT, CRYAB, CRYBB1, CRYBB3, CRYGD, CSAG1, CSF1R, CSF2RA, CSF3R, CSKMT, CSPG5, CSRNP1, CSRP1, CST6, CTHRC1, CTNNA2, CTNND2, CTSA, CTSC, CTSH, CTSK, CTSS, CTSV, CTSZ, CTTNBP2, CTXN1, CXCL12, CXCL14, CXCL8, CXCR4, CXXC4, CYB5R2, CYBA, CYBB, CYBRD1, CYGB, CYP1B1, CYSLTR1, CYTH4, CYTL1, DAB1, DAB2, DACH1, DACH2, DACT1, DACT2, DAPL1, DCC, DCLK1, DCN, DCT, DCX, DDAH1, DDR2, DEPDC1B, DES, DHFR, DHRS3, DIAPH2, DIAPH3, DIO3, DIPK1C, DISP2, DKK2, DKK3, DLC1, DLK1, DLL1, DLL3, DLX2, DMKN, DMRT3, DMRTA1, DMRTA2, DMTN, DNAAF4, DNAJC22, DNAJC25, DNER, DNM3, DOCK2, DOCK4, DOCK8, DOK2, DOK5, DOK6, DPF1, DPF3, DPP10, DPP7, DPPA4, DPYSL3, DRAXIN, DRC9, DSC2, DSC3, DSEL, DSG2, DSN1, DSP, DTX4, DUOX1, DUSP2, DUSP26, DUSP6, DUSP8, E2F5, EBF1, EBF2, EBF3, EBI3, ECEL1, ECM1, ECRG4, EDIL3, EDN3, EDNRA, EDNRB, EEF1A2, EFEMP1, EFEMP2, EFHD1, EFHD2, EFNA1, EFNA5, EFNB2, EFNB3, EGFL6, EGFL7, EGFLAM, EGLN3, EGR2, EGR3, EHD4, ELAVL2, ELAVL3, ELAVL4, ELF3, ELK3, ELMO1, ELN, EMID1, EMILIN1, EMILIN2, EMP1, EMX1, EMX2, ENG, ENHO, ENO3, ENPP2, EOMES, EPAS1, EPB41L2, EPB41L3, EPCAM, EPHA2, EPHA3, EPHA4, EPHA5, EPHA7, EPHB1, EPHX1, EPS8L1, EPSTI1, ERBB3, ERBB4, ERP27, ERRFI1, ESPN, ESRP1, ETS1, ETS2, ETV1, EVA1B, EVI2A, EVI2B, EYA2, F10, F13A1, FABP1, FABP3, FAH, FAM110A, FAM111A, FAM111B, FAM114A1, FAM171A2, FAM171B, FAM181A, FAM181B, FAM43A, FAM89A, FANCA, FANCB, FANCI, FAP, FAT1, FAT3, FAT4, FBLIM1, FBLN2, FBN1, FBN2, FBXO2, FBXO32, FCER1G, FCGBP, FCGR1A, FCGR2A, FCGRT, FCMR, FERMT3, FEZF2, FGB, FGF11, FGF13, FGF14, FGF19, FGF7, FGF8, FGF9, FGFBP3, FGFR1, FGFR2, FGFR3, FGFRL1, FGGY, FGL2, FHIT, FHL2, FHL3, FIBCD1, FIBIN, FIGN, FILIP1, FILIP1L, FKBP14, FKBP7, FKBP9, FLI1, FLNB, FLNC, FLRT2, FLRT3, FMNL3, FMOD, FN1, FNDC5, FOLR2, FOSB, FOSL2, FOXB1, FOXC1, FOXD3, FOXG1, FOXM1, FOXP2, FOXP4, FPR1, FRMD4B, FRMD6, FRZB, FSIP2, FST, FSTL5, FUCA1, FUT9, FXYD1, FXYD3, FXYD5, FXYD7, FYB1, FZD10, FZD2, FZD5, FZD7, FZD8, G0S2, GABBR1, GABBR2, GABRB3, GABRP, GAD1, GAP43, GAS1, GAS6, GAS7, GATA2, GATA3, GATA5, GATA6, GATM, GBE1, GBX2, GCA, GCAT, GCHFR, GCNT1, GDAP1L1, GDF15, GDPD2, GFOD1, GFRA1, GFRA2, GFRA3, GHRL, GIMAP1, GIMAP4, GINS4, GJA1, GJB1, GJB2, GJC3, GK5, GKAP1, GLI3, GLIPR1, GLIPR2, GLMP, GLRA2, GLT8D2, GMFG, GNA15, GNAL, GNAO1, GNB3, GNG11, GNG3, GNG4, GOLT1A, GPC2, GPC3, GPC4, GPC6, GPM6A, GPR155, GPR160, GPR162, GPR17, GPR183, GPR34, GPR65, GPR85, GPR87, GPRC5A, GPRC5C, GPSM3, GPX7, GPX8, GRAMD2B, GRB7, GREM2, GRHL1, GRHL3, GRIA1, GRIA2, GRIA3, GRIA4, GRID2, GRIK2, GRIN2B, GRIP2, GSTT2B, GSX2, GUCA1A, GUCY1A1, GUCY1A2, GUCY1B1, GXYLT1, GXYLT2, GYG1, GYPC, H1-3, H1-4, H1-5, H2AC20, H2AC6, H2BC21, H4C5, HAND1, HAND2, HAS2, HAUS2, HBEGF, HCK, HCLS1, HCST, HDAC9, HECW1, HEPACAM2, HERC5, HES5, HEY2, HEYL, HHATL, HHEX, HIC1, HIP1R, HLX, HMGN5, HMOX1, HMX1, HNF4A, HNMT, HOPX, HOXA10, HOXA11, HOXA2, HOXA3, HOXA4, HOXA5, HOXA7, HOXA9, HOXB2, HOXB3, HOXB4, HOXB5, HOXB6, HOXB7, HOXB8, HOXB9, HOXC4, HOXC5, HOXC6, HOXC8, HOXC9, HOXD8, HOXD9, HPCA, HPGD, HPGDS, HPN, HRC, HRK, HS6ST1, HS6ST2, HSBP1L1, HSD17B2, HSPA4L, HSPB6, HSPB8, HSPG2, HTRA1, HTRA3, HYOU1, ICA1, ICAM1, ICAM3, ID3, IFI16, IFI27, IFI30, IFI44L, IFIT1, IFIT3, IFITM1, IFITM2, IGF1, IGF2, IGFBP3, IGFBP6, IGFBP7, IGFBPL1, IGSF21, IGSF6, IL10, IL10RA, IL11RA, IL17RD, IL32, IL6R, ILDR2, INA, INAFM1, INHBA, INHBE, INKA2, INPP4B, INPP5D, INSC, INSIG1, INSM1, IQGAP2, IRF1, IRF6, IRF8, IRX1, IRX2, IRX3, IRX5, ISL1, ISLR, ITGA1, ITGA2, ITGA4, ITGA5, ITGA6, ITGA8, ITGAM, ITGB2, ITGB5, ITGB7, ITGB8, ITM2A, ITPR2, ITPRID2, JAG1, JAM2, JAML, JCAD, JDP2, JPH4, KANK2, KANK4, KAZN, KCNE3, KCNE4, KCNG1, KCNJ6, KCNK1, KCNK6, KCNN3, KCNQ3, KCTD12, KDELR3, KHDRBS2, KHDRBS3, KIAA1755, KIF14, KIF19, KIF1A, KIF21B, KIF5A, KIF5C, KIF9, KIFC1, KIRREL2, KIZ, KLF2, KLF4, KLF5, KLHDC8A, KLHL35, KLHL40, KREMEN2, KRT15, KRT17, KRT18, KRT19, KRT23, KRT7, KRT8, KRT81, L1CAM, L1TD1, LACC1, LAD1, LAMA4, LAMB1, LAMB3, LAMC1, LAMP5, LAPTM5, LAT2, LBH, LBX1, LCP1, LCP2, LDB2, LDB3, LEF1, LEMD1, LGALS2, LGALS3, LGI4, LHFPL2, LHFPL6, LHX1, LHX2, LHX5, LHX9, LIFR, LIG1, LILRA5, LILRB2, LILRB5, LIMCH1, LIN7A, LIPA, LIPC, LIX1, LMCD1, LMO2, LMO3, LMO7, LMX1A, LOX, LOXL1, LOXL2, LPAR1, LPAR4, LPAR6, LRATD1, LRATD2, LRIG1, LRIG3, LRP2, LRR1, LRRC17, LRRC3B, LRRC4C, LRRC53, LRRC7, LRRCC1, LRRIQ1, LRRN1, LRRN2, LRRN3, LRRTM2, LSP1, LSR, LST1, LTBP1, LUM, LURAP1L, LXN, LY86, LY96, LYPD1, LYPD6B, LYVE1, LYZ, MAB21L1, MAB21L2, MACROD2, MAF, MAFB, MAFF, MAGEA12, MAGI3, MAL, MAL2, MAMSTR, MAN1A1, MANEAL, MAP1A, MAP6, MAP7, MAPK8IP2, MAPKAPK3, MAPT, MARVELD1, MASP1, MAST4, MATN2, MBD6, MBNL3, MBP, MCAM, MCM7, MCUB, MDFIC, MDK, MEF2C, MEGF10, MEIS1, METRNL, MFAP2, MFAP4, MFNG, MFSD2A, MGLL, MGP, MGST2, MIA, MICA, MITF, MLANA, MLLT1, MLLT3, MMP11, MMP14, MMP15, MMP17, MMP2, MMP23B, MMP9, MMS22L, MND1, MNS1, MOXD1, MPEG1, MPPED2, MPZ, MRC1, MRC2, MROH8, MS4A4A, MS4A6A, MS4A7, MSI1, MSN, MSRB3, MSX1, MSX2, MT1X, MT2A, MT3, MTUS1, MTUS2, MUC15, MX1, MX2, MXD1, MXD3, MXRA5, MXRA8, MYBL2, MYC, MYCL, MYCN, MYH9, MYL11, MYL4, MYL9, MYLIP, MYLK, MYO1B, MYO1C, MYOG, MYOZ1, MYRF, MYT1, MYT1L, NAV2, NAV3, NBEA, NBL1, NBPF14, NCAM2, NCAN, NCAPD3, NCF1, NCF2, NCF4, NCKAP1L, NCKAP5, NCS1, NDE1, NDNF, NDRG1, NDRG2, NDUFAF5, NEB, NECAB1, NECAB2, NECTIN4, NEDD1, NEFL, NEFM, NEK6, NELL2, NES, NET1, NETO2, NEUROD1, NEUROD2, NEUROD4, NEUROD6, NEUROG1, NEUROG2, NEXMIF, NEXN, NFASC, NFATC2, NFIB, NFIL3, NFIX, NFKBIZ, NGFR, NHERF1, NHERF2, NHLH1, NHLH2, NID1, NID2, NKAIN3, NKAIN4, NKD1, NKD2, NLGN1, NLGN4X, NME5, NMNAT2, NMU, NOL3, NOL4, NOS1AP, NOTCH3, NPAS3, NPFFR2, NPL, NPNT, NPPA, NPPC, NPR3, NPTX1, NPTX2, NPTXR, NPW, NQO1, NR2E1, NR2F1, NR4A1, NR4A2, NRARP, NRCAM, NRIP3, NRN1, NRP1, NRSN1, NRXN1, NRXN3, NSG2, NTF3, NTM, NTN5, NTRK1, NTRK2, NTRK3, NUAK1, NUPR1, NXPH4, OAF, OAS1, OAS2, OAS3, OASL, ODAD3, OGFRL1, OGN, OLFM1, OLFM3, OLFML2A, OLFML2B, OLFML3, OLIG3, ONECUT1, ONECUT2, OPHN1, OSR1, OSR2, OTOA, OTULINL, OTX1, OTX2, OVOL1, P2RY6, P3H1, P4HA2, PAG1, PAK3, PAK5, PAPPA, PAPPA2, PAPSS2, PAQR4, PARM1, PARPBP, PAX2, PAX3, PAX6, PBX3, PCBP4, PCDH12, PCDH17, PCDH18, PCDH7, PCDHGA10, PCDHGB6, PCLO, PCOLCE, PCP4, PCSK2, PDE1A, PDE4B, PDE4DIP, PDE5A, PDE7B, PDGFA, PDGFB, PDGFC, PDGFRA, PDGFRB, PDGFRL, PDLIM1, PDLIM3, PDLIM5, PDPN, PDZRN3, PEAR1, PECAM1, PERP, PGF, PGM2L1, PHACTR1, PHACTR2, PHACTR3, PHF19, PHGR1, PHLDB2, PHOX2A, PHYHIPL, PIEZO2, PIK3AP1, PIK3R5, PITX1, PITX2, PKD2L1, PKDCC, PKMYT1, PKP2, PKP3, PLA2G2A, PLA2G7, PLAAT3, PLAAT4, PLAC1, PLAC9, PLAGL1, PLAT, PLAU, PLAUR, PLBD1, PLD4, PLEK, PLEKHA4, PLOD1, PLOD2, PLP1, PLP2, PLPP1, PLPP3, PLPPR1, PLPPR2, PLPPR3, PLSCR1, PLSCR5, PLXDC2, PLXNA2, PLXND1, PMAIP1, PMEL, PMEPA1, PMP2, PMP22, PNMA2, PODXL, POGLUT3, POLA2, POLE4, POMC, POSTN, POU3F1, POU3F2, POU3F3, POU3F4, POU4F1, PPARG, PPARGC1B, PPFIA2, PPIC, PPIL6, PPM1L, PPP1R14A, PPP1R14C, PPP1R17, PPP1R1A, PPP1R1C, PPP1R27, PPP1R9A, PPP2R2B, PPP2R5B, PRAG1, PRCD, PRDM1, PRDM8, PRELP, PREX1, PREX2, PRICKLE1, PRKAR2B, PRKCB, PRKG1, PRLH, PROX1, PRPH, PRR15, PRR5, PRRG4, PRRX1, PRRX2, PRSS12, PRSS22, PRSS23, PRSS35, PRSS56, PRSS8, PRTG, PRUNE2, PSMB8, PSMB9, PSMC3IP, PTAFR, PTGDS, PTGES, PTH1R, PTH2, PTPN6, PTPRC, PTPRD, PTPRE, PTPRG, PTPRM, PTPRN, PTPRN2, PTPRO, PTPRZ1, PTX3, PUSL1, PXDC1, PXMP2, PYCARD, QPCT, RAB11FIP1, RAB25, RAB26, RAB29, RAB31, RAB34, RAB38, RAB3A, RAB3B, RAB3C, RAC2, RAMP1, RAMP2, RAPGEF5, RARB, RARG, RARRES2, RASD1, RASGEF1B, RASGRP1, RASL11B, RASL12, RASSF3, RASSF4, RASSF8, RAX, RBBP8, RBFOX1, RBFOX3, RBM24, RBM47, RBMS3, RBP1, RBPMS, RCN3, RCOR2, RCSD1, REC8, REEP1, REEP4, RELB, REM2, RERG, RETN, RETREG1, RFLNB, RFTN1, RFTN2, RFX3, RFX4, RGCC, RGL1, RGMB, RGS10, RGS16, RGS17, RGS4, RGS5, RHOD, RHOJ, RIC3, RIMS2, RIPOR2, RMI2, RNASE1, RNASE6, RND2, ROBO2, ROBO3, ROPN1B, ROR1, RORA, RORB, RRAGD, RRAS, RRM2B, RSPH1, RSPH9, RSPO1, RSPO2, RSPO3, RTKN2, RTN1, RUNDC3A, RUNX1, RUNX3, RXRG, S100A1, S100A10, S100A11, S100A14, S100A16, S100A4, S100A7, S100A8, S100A9, S100B, S1PR1, S1PR3, SALL1, SAMD11, SAMSN1, SASH1, SASH3, SAXO6, SBK1, SCARF2, SCG2, SCG3, SCLT1, SCN3A, SCN3B, SCN9A, SCRG1, SCRIB, SCRT2, SDC2, SDC3, SDC4, SDK2, SEC24A, SEC24D, SELENBP1, SELENOP, SEMA3A, SEMA3B, SEMA3C, SEMA3D, SEMA5A, SEMA6D, SERINC5, SERPINA1, SERPINB9, SERPINE2, SERPINE3, SERPINI1, SERTAD4, SETBP1, SEZ6, SEZ6L, SFN, SFRP1, SFRP2, SGCD, SGK1, SGO1, SH2D3C, SH3BP4, SH3GL2, SH3PXD2A, SHC1, SHC2, SHC3, SHD, SHF, SHISA2, SHOX2, SHROOM3, SIDT1, SIGLEC1, SIGLEC14, SIPA1L2, SIX1, SIX3, SIX6, SKA3, SKAP2, SLA, SLAMF8, SLC15A3, SLC15A4, SLC16A3, SLC17A6, SLC17A7, SLC1A2, SLC1A3, SLC1A5, SLC2A1, SLC2A3, SLC31A1, SLC35F1, SLC40A1, SLC4A8, SLC6A15, SLC7A5, SLC7A7, SLC7A8, SLC8A1, SLCO2B1, SLCO3A1, SLCO5A1, SLF1, SLFN5, SLIT1, SLIT2, SLIT3, SLITRK2, SLITRK4, SLITRK5, SLITRK6, SMAD9, SMARCA2, SMCO4, SMIM1, SMIM18, SMIM24, SMIM3, SMOC1, SMOC2, SMTN, SMTNL2, SNAI1, SNAI2, SNAP25, SNCAIP, SNCB, SNCG, SNX10, SOCS1, SOCS3, SORBS2, SOSTDC1, SOX1, SOX10, SOX2, SOX21, SOX3, SOX5, SOX6, SOX8, SOX9, SP100, SP6, SPA17, SPAG4, SPARCL1, SPATA6, SPC25, SPDL1, SPECC1, SPHK1, SPI1, SPINK1, SPINK5, SPINT1, SPOCK1, SPOCK2, SPON1, SPON2, SPP1, SPRED1, SPRY1, SPRY2, SRGN, SRL, SRPX, SRRM4, SSPN, SST, SSTR2, ST14, ST18, ST3GAL1, ST6GAL2, ST8SIA1, ST8SIA2, ST8SIA4, STAB1, STARD13, STARD4, STAT1, STC2, STIM2, STING1, STK17A, STK17B, STK39, STMN2, STOM, STRA6, STXBP6, SUCNR1, SULF1, SULT1A1, SULT1E1, SUSD2, SUSD3, SV2A, SYBU, SYCE1L, SYK, SYN1, SYNPO, SYNPR, SYP, SYT1, SYT10, SYT11, SYT13, SYT14, SYT4, SYT5, TAC1, TAC3, TACSTD2, TAF13, TAGAP, TAGLN, TAMALIN, TBC1D1, TBC1D8B, TBC1D9, TBR1, TBX2, TBX3, TCEA3, TCEAL2, TCF21, TCF7L1, TCIM, TCIRG1, TEKT2, TENM2, TENM3, TES, TESC, TEX9, TFAP2A, TFAP2B, TFAP2C, TFEC, TFF3, TFPI, TFPI2, TGFB1, TGFB1I1, TGFB2, TGFB3, TGFBI, TGFBR2, TGFBR3, TH, THBS1, THSD4, THSD7A, THSD7B, TIMD4, TIMELESS, TIMM8A, TIMP3, TINAGL1, TIPARP, TIPE1, TIPE2, TK1, TKTL1, TLCD3B, TLR2, TLR4, TLX2, TLX3, TMC8, TMEM100, TMEM119, TMEM151A, TMEM158, TMEM163, TMEM176A, TMEM176B, TMEM191B, TMEM236, TMEM243, TMEM255A, TMEM37, TMEM38B, TMEM40, TMEM45A, TMEM54, TMEM59L, TMEM65, TMEM88, TMIGD3, TMT1A, TNC, TNFAIP2, TNFAIP8, TNFRSF10D, TNFRSF12A, TNFRSF19, TNFRSF1B, TNFRSF21, TNFSF10, TNFSF13B, TNFSF15, TNNC2, TNNI1, TNNI2, TNNT1, TNNT2, TNS2, TOX, TOX3, TP53I3, TPBG, TPD52, TPD52L1, TPM2, TPPP3, TRAF3IP3, TREM2, TRH, TRHDE, TRIM38, TRIM56, TRIM67, TRIM9, TRIP6, TRMT9B, TROAP, TRPM1, TRPM3, TSHZ1, TSHZ3, TSPAN11, TSPAN15, TSPAN18, TSPAN7, TSPAN8, TSTD1, TTC9B, TTR, TTYH1, TUBA4A, TUBB3, TUBB4A, TWIST1, TWIST2, TYROBP, UBXN11, UCP2, UGT2B7, UNC5A, UNC5B, UNC5C, UPP1, USP13, USP18, USP53, UTRN, VAMP5, VAMP8, VASH1, VASH2, VASN, VAV1, VCAM1, VEGFA, VEPH1, VGLL1, VSIG4, VSIR, VSTM2B, VSTM2L, VSX2, VTCN1, VWA5A, VXN, WARS1, WAS, WDR64, WDR86, WEE1, WFDC2, WFIKKN1, WIPI1, WLS, WNT10A, WNT2B, WNT3, WNT5B, WNT6, WNT7A, WNT7B, WSCD1, WT1, WWTR1, XKR4, XPR1, XRCC2, ZBTB18, ZBTB41, ZC3H12C, ZCCHC12, ZCCHC24, ZDBF2, ZDHHC12, ZFP36, ZFPM1, ZFPM2, ZG16B, ZIC1, ZIC2, ZIC3, ZIC4, ZIC5, ZMAT1, ZNF385D, ZNF521, ZNF536, ZNF677, ZNF704, ZNF771, ZNF804A, ZNRF1, ZNRF3, ZWINT
Column: 41592_2021_1344_MOESM12_ESM.tsv--NAME
Caption: Supplementary Table 7

Paper: PMC8748197
